Gene lists read by software from the paper's tables and supplementary files (Rummagene). Names were converted to human gene symbols, whatever the organism studied; row order is not kept.

Genes (15): TRIM35, GAPDH, ATG7, TRIM21, ATG3, ULK1, ATG16L1, TNRC6A, TRIM7, ATG12, TRIM47, TRIM41, TRIM65, ATG5, TRIM68
Column: 41419_2019_Article_1660.nxml--Gene
Caption: MMLV reverse transcriptase (Promega, Madison, WI, USA) according to the manufacturer’s instructions. To quantify miR-**1**  Oligonucleotide primers for real-time PCRTRIM35TRIM68TRIM47TRIM7TRIM21TRIM41TRIM65ATG3ATG5ATG7ATG12ATG16L1Beclin1ULK1TNRC6AGAPDHmiR-138-5pRNU6–1

Paper: PMC6546683
